Paper: PMC10968048
Gene lists read by software from the paper's tables and supplementary files (Rummagene). Names were converted to human gene symbols, whatever the organism studied; row order is not kept.

Column: biology-13-00145.nxml-Table_4-Gene
Genes (38): TPM2, SH3KBP1, SOCS1, TUSC1, NPPC, ARL4A, ARC, LY6D, H2AX, NR2F2, GEM, KRT6A, CLCA2, KRT13, ID3, POU3F1, SCGB2A1, NCKAP5L, UPK1B, TMEM263, ANKRD37, CXCL17, IER5L, TNFSF9, SLPI, PTGES, LYPD3, SPRR2A, MGST1, OSGIN1, DSG1, TAMALIN, CDKN2A, CDKN2B, SCARA3, S100A4, SLC60A1, NME2

Column: biology-13-00145.nxml-Table_4-Gene_1
Genes (37): USP31, POMZP3, EIF1AY, APOBEC3A, ABAT, CRTAC1, TXNDC11, ABCA12, JUND, HSPA2, ABHD17B, CBX4, THAP11, BDKRB1, SDCBP2, EMP1, CD24, TRPV3, CEBPA, TMEM238, IRX2, STMN1, SLC2A4RG, CLEC7A, HINT3, FOS, CST3, HMGB2, POLR2J3, MEIS2, GPX2, PLAT, TMEM138, TJP2, TRIP10, TMPRSS4, GRHL1

Column: biology-13-00145.nxml-Table_4-Gene_2
Genes (37): PTPRE, ALKBH5, IL1RN, AHNAK2, PHLPP1, S100A14, RHOD, SACK1A, TNFRSF10A, FRMD8, CEACAM1, ZNF407, TSPAN13, FZD7, EID2, MYLIP, EMG1, RAB11FIP1, CFD, RHOB, NQO1, SULT2B1, GYG1, TSLP, MYO5B, ADIRF, GALNT7, PER1, NFIB, PTPN21, ALDH3A1, ZNF836, ID4, EGLN1, CEP290, VEGFC, CXCL8

Column: biology-13-00145.nxml-Table_5-Gene
Genes (39): TGFBI, EGR4, TAGLN, KRT3, PAPPA, SLC43A3, HRK, MISP, GSDME, GBP2, SPOCD1, SERPINB10, NQO1, SERPINE1, CRTAC1, UPK1B, ALDH3A1, MAL, TCEAL2, CALML3, BEX1, MSN, SPOCK1, DAPL1, LIF, SPINK7, KCNH8, IL1R2, PPP1R12B, FABP4, HTRA1, LPAR6, PIR, VEGFC, CLCA2, KRTAP4-1, FA2H, DOCK10, C2CD4A

Column: biology-13-00145.nxml-Table_5-Gene_1
Genes (36): PPP1R3C, SPINK6, PTGER4, TNC, ADORA2B, ACTN1, LYLDT1, FGF13, SLAMF7, SAMD9, EPB41L4B, ERICH5, FSIP1, GSTA4, CDH3, TPM2, TRAF1, NPPC, FERMT2, S100A4, KRTAP4-6, TSPAN1, IL36R, CAPS, C1R, SLC60A1, KRTAP3-2, GCHFR, ALDH1A1, EMP3, TKT, IL23A, NCOR2, AGR2, ZNF711, SERPING1

Column: biology-13-00145.nxml-Table_5-Gene_2
Genes (39): KRT24, TAC1, AMPD3, RCAN1, NTRK2, C6orf141, ARHGAP20, PTGS2, TBX3, SERPINE2, SPINK1, STING1, CPXM2, HLA-G, SCGB2A1, VCL, LIMA1, CDKN2A, NIPAL3, WNT4, GAMT, TMEM158, GLRX, FXYD5, TRPV3, PNKD, S100A2, GPAT3, RAB40B, MMP10, CALD1, PDE4B, WFDC2, MUC1, SCARA3, DIRAS3, ABAT, THBD, ADIRF

Column: biology-13-00145.nxml-Table_6-Gene
Genes (39): SPOCK1, CALML3, TSPAN1, NCOR2, ERICH5, HSPA1A, ALDH3A1, TP53I3, GJB6, CAPNS2, MGARP, C2CD4A, CAPS, SPINK6, BEX1, ARHGAP20, PLTP, KRT3, SLC43A3, CA2, CXCL1, LIF, KCNH8, PAPPA, LYLDT1, TCEAL2, GYG1, LUM, HSPA6, MAL, GPHA2, CLCA4, SPOCD1, VEGFC, HTRA1, CLEC2D, KRTAP4-6, GBP2, KIF22

Column: biology-13-00145.nxml-Table_6-Gene_1
Genes (40): S100A2, SERPINB10, TMEM158, NQO1, ALDH1A1, DNAJB4, NPPC, GBP1, FSIP1, DAPL1, SCIN, C2CD4B, PXDN, ECM1, TPM2, SERPINE2, MISP, CH25H, PTGER4, HSPA1B, AGR2, PIR, SERINC2, BEX3, SNCG, KRT75, DGCR6L, DIRAS3, MSN, OTUD1, F3, FGFR1, GLIPR1, FA2H, WFDC2, SCARA3, GULP1, INHBA, MRPL33, CXCL14

Column: biology-13-00145.nxml-Table_6-Gene_2
Genes (40): FGF2, WNT4, RRAD, CXCL8, FAM114A1, MT-ND6, LAMTOR2, CRTAC1, SERPING1, GJA1, PSAT1, H1-0, RASSF6, HOMER3, PDE4B, TNC, RAD9A, SOD2, ANKRD37, METTL5, CALD1, CCDC88A, C1R, EPS8L2, CCL20, TBX3, NTNG2, FXYD5, PNKD, MUC15, PDHB, APOE, NEDD9, S100A3, TSLP, DOCK10, HLA-DRA, SMIM30, PAX6, MAB21L4

Column: biology-13-00145.nxml-Table_7-Gene
Genes (39): FOS, CLEC2B, JUND, SLC2A4RG, AOPEP, SOX4, ALKBH5, NUDT11, GYG1, TSLP, TPM2, PLEKHO1, SCARA3, ID4, ID3, CEP290, ATP1B1, CXCL8, GEM, NCOA7, NPPC, VEGFC, ABHD17B, PER1, HMGB2, NR2F2, PALLD, SAPCD2, EGLN1, TSPAN13, MEIS2, NCOR2, ZC2HC1A, HSPA1A, CREB5, FBXL15, THAP11, SPATA2L, ZNF22

Column: biology-13-00145.nxml-Table_7-Gene_2
Genes (20): ABAT, S100A4, ALDH3A1, CRTAC1, TKT, UPK1B, SDC1, CLEC7A, ALDH1A1, TMPRSS4, GPRC5A, ADIRF, CLCA2, GSN, SLC60A1, PTGES, CST3, TRPV3, SCGB2A1, NQO1

Column: biology-13-00145.nxml-Table_7-Gene_3
Genes (19): GIPC1, ASPH, GALNT7, ABCA12, ARL5B, CTSD, DBI, POLR2J3, TRIP10, CLU, SACK1A, TMEM238, LMTK2, ENO1, ECM1, MYH14, DSG1, EMP1, ANXA11

Column: biology-13-00145.nxml-Table_8-Gene
Genes (38): CA6, MFHAS1, ADRB1, IL13RA2, SMOX, FLNA, CALML5, NCOR2, FAM3D, KRTAP4-8, CCNA1, UGDH, PCP4L1, RHOU, APBB1IP, TGM2, PSCA, SPARC, ST6GALNAC1, ACTN1, SLURP1, CCL20, FERMT2, LGALS1, DRAM1, SALL3, ANXA5, NUDT7, CYP26A1, VIT, CLIC3, GNE, KRTAP4-7, ADH7, SMIM5, HES5, LAMA3, KRT14

Column: biology-13-00145.nxml-Table_8-Gene_1
Genes (40): OSBP2, SCGB2A1, ERICH5, FBP1, RRAD, SSUH2, GPR15LG, BMP2, TNNT1, SLC7A11, NTRK2, CNGA1, CDH3, FAM180A, PGAP4, TJP3, SLC9A2, KCNMA1, NFATC1, WNT9A, BBOX1, DHRS9, LAMB1, GGT6, CRABP2, TLDC2, HS3ST6, TMEM158, TAC1, RAET1E, MUC21, CXXC5, PLBD1, KRT16, CAVIN1, OTUD1, MGLL, RELN, S100A2, SLC26A2

Column: biology-13-00145.nxml-Table_8-Gene_2
Genes (38): MEIS3, GPNMB, FOS, ICMT, KRTAP4-9, CAPN5, GPX2, EFS, IL20RA, ABLIM2, PPIF, ETS1, CXCL2, RAB6B, EGR3, ZFP42, HSPA6, TRIML2, SIK1, SYNJ2, CPVL, OVOL2, BEND5, MSANTD3, PLAU, MUC16, MOXD1, OXTR, SLC39A2, MUC15, RAB40C, CARD10, PALLD, RGS16, CDK6, PLEKHH3, FST, COTL1

Column: biology-13-00145.nxml-Table_10-Gene
Genes (23): GSN, MGARP, MUC15, SDC1, KRT5, TSTD1, CAPS, GJA1, SCIN, ASAH1, COMT, ALDH1A1, FABP5, ASPH, SPINT2, DBI, MAL, PDP1, GLOD4, SLC20A1, SNCG, PNKD, ADIRF

Column: biology-13-00145.nxml-Table_10-Crl
Genes (6): TP53I3, ATP5IF1, EML2, SLC60A1, ATP6V1F, MGARP

Column: biology-13-00145.nxml-Table_10-Gene_1
Genes (25): TOB1, SUCO, NMRK1, ARLN, ANXA7, TPD52, SLC60A1, TP53I3, GSTP1, AGR2, KRT3, DAPL1, ATP6V1F, PAX6, SNCG, UPK1B, ENO1, CAPN1, PEBP1, ERICH5, TCEA3, DNAJB1, PSAT1, MRPS34, SPOCK1

Column: biology-13-00145.nxml-Table_10-Crl_1
Genes (6): PIR, ARHGAP12, SLC20A1, PMVK, DBP, SYT8

Column: biology-13-00145.nxml-Table_10-Gene_2
Genes (25): TPD52, SH3RF1, CRYBG1, UQCR11, CSRP2, PIR, WLS, BCAP31, COX5B, ALDH1A1, VPS28, GJB6, PPDPF, SLC2A1, PLEKHH3, ASAH1, CLU, CAPN1, LAD1, GLOD4, FXYD3, EFNA1, RB1, CD99, CTSD

Column: biology-13-00145.nxml-Table_10-Crl_2
Genes (5): RB1, OSTF1, GYG1, COA3, UQCR10

Column: biology-13-00145.nxml-Table_10-Gene_3
Genes (20): CAVIN1, MEIS3, PPIF, RAB31, OAF, SYNJ2, AJAP1, OSBP2, EGR3, FLNA, PALLD, PTMS, CDK6, ETS1, PLAU, ANXA5, SLC9A2, HIVEP1, COQ8B, CRABP2

Column: biology-13-00145.nxml-Table_10-Gene_4
Genes (20): NPM1, RPS12, SUB1, EFNB2, CREBRF, EIF5, RPS8, PABPC1, DEK, MEPCE, H2AZ1, RPS19, ILF2, RPS6, CFL1, RPS16, RPL18, RPS13, RPS23, STK17A
